Paper: PMC10104878 (part 19 of 99)
Source: Rummagene, which extracts columns of genes from supplementary tables. Genes are given as human symbols even where the study used another organism, and not in the table's order.

Column: 41419_2023_5788_MOESM3_ESM.txt--Unnamed_73
Caption: on five independent GBM expression datasets for all the human TFs [33] (Supplementary Table **S2**)  Supplementary Table S2
Genes (990): HOGA1 ACIN1 GNGT1 KLF13 ZKSCAN3 CBLL1 PCNX4 KDELR3 CRP HSPB7 KIR2DL1 SHOC2 DNAJB11 SORBS3 TBCCD1 HMOX2 ARVCF MECOM PROX1 MANEAL SP2 LIG3 TBL1XR1 ATP1A4 SETD1A PAPOLA GSTA5 NME8 NOTCH4 ZNF334 MRPS31 CCNT2 ATP6V0A4 SLC35F5 THAP9 ADGRG6 IRF3 NCAPG SLC9C1 CASR AFDN MASP2 MRPL49 KLRD1 ZNF609 DMXL1 WDR47 ADRA2B RPL35A CEACAM19 ZNF274 ENTREP3 KIAA0319 SEMG1 ARPC5 PAX6 KPNB1 ZNF354A PAX4 KIFC1 TAPBP RAPGEF4 ARFGEF1 RYBP IGF2BP3 CACNA1B TFB2M RPA3 ZNF670 PARP2 SP4 DRD4 BTN1A1 AGPS KDM4B VTI1A CDC42EP5 ZBTB17 GPBP1L1 ZNF211 TEP1 BRME1 NET1 MROH2B NOL11 PIAS4 BAZ2A CLIP3 C6orf47 PPP1R13B HOXC12 RNMT RAC3 PADI2 ZNF875 USP3 NCAN ZNF596 RNF38 LRCH2 UHMK1 CLOCK PIBF1 PTCH1 ARMC9 SMYD4 POU3F3 C5orf46 RBAK OSGEP LTBP3 LCOR XAF1 BTNL3 SAMD9L RDH10 CRABP1 CEL LUZP2 ZNF91 DNAAF8 FKBP6 ALDH1L1 IQGAP2 MAZ ATAD3B CA5A ZNF177 TMEM68 HOXD9 MED12 MID1IP1 RPIA COMMD5 SGF29 ZKSCAN1 RC3H2 CPQ ABL2 NEK9 ZNF133 CNNM4 APOA5 APEX2 NDP BCL2L2 CCDC66 THOC7 CDHR2 RBM5 ADRM1 CYP3A4 ELOA2 ARG1 ANKRD36B MALT1 METTL16 XCR1 ANKHD1 ADAMTS13 CSTF2T MED16 ZXDB KCNIP2 HOXC11 UPK2 ZFHX4 IQCF6 TNK2 KIR3DL1 FUBP3 ISG20L2 CDC42EP1 KRT35 DNAAF5 ALDOB ATOSA SBF1 NOX1 AMPD1 FARS2 ACAT1 SNAPC2 PIM1 PMS1 LAMB1 FBL ARSF GLYR1 HMG20B HEPACAM MYD88 HEATR5B SAPCD2 PRAMEF2 TNFRSF19 ZFHX3 HNRNPUL2 LILRB4 STX16 RBM41 TACR3 RAC1 CRYAA HOXD4 GRPEL2 ZNF117 REC8 ZNF112 IL18R1 TAL1 DPYD BCAR3 GRAMD2A GNB5 SOX21 LATS2 MISP PRMT1 NPAT NPM2 ZNF678 CD3G DUSP12 TRAPPC11 TRAPPC10 RGS17 CBR4 TMED10 PRKDC HDAC6 CRK ZNF160 HRC LY86 SPRR4 USP8 ZNF326 KANK2 GABRB2 SNRPB2 DDX20 USP31 EXOG MYOD1 DCAF7 CTDP1 DDX46 CHN1 DACH2 MS4A2 ZNF569 C8A FOXJ3 BST2 TLK1 DUSP9 MLLT10 KRT76 ATP6V1G1 GPR52 TNFRSF13B MUC3B CST7 GATA4 PPP2CB CSDE1 EZH2 ZNF45 S100P IFI30 TENT2 ZNF700 AP3D1 BAHCC1 CPEB4 USP22 SLC6A2 PCSK5 OIP5 ZBTB7A DENND4C NUDT5 FGF2 CD74 IVL PRDX4 SDK2 TJP3 ATF7IP MARVELD1 SLC39A10 PAXIP1 ZNF548 CALCR CD1A EXOC7 TRIM27 RHOT1 MMP2 ILDR1 PSD2 DMBT1 DNAJC16 KBTBD2 BARX1 CHRNA4 ACVRL1 TMEM63A ZNF2 INPP5B MGME1 RPL39L KNTC1 TP53I11 MRPL39 LAPTM4A STK36 TP53I13 CLIC1 EID1 F2 SSUH2 CNTLN NEMP1 PPP2R1A SYTL4 RNF167 WWTR1 SACK1A CRYBB3 CIMIP4 WDR82 GPR68 ZNF85 TRUB1 TUBGCP3 TBX4 TBCC RPUSD2 SERPINB3 MARK2 ZNF227 GRIA2 KCNAB1 ZNF433 KLK1 ZNF277 SPMAP2 ZNF384 TCN1 CIROZ NPPB FKBP8 NKAIN2 MPZL2 CXCL2 DPT FGF6 STEAP1 DDX6 ALDH1A3 IL1RN PLXNA4 ZNF107 FAM53C GABRP NPRL3 PWP1 MCAM GTSF1L ANXA2 DOC2B DCK ATN1 GPX2 SEC23B ATAT1 GFRA1 BDKRB2 MMEL1 USP42 SUCLG1 ZNF281 RBM10 CECR2 CHRM2 ZNF84 COL19A1 ACP4 ADAM11 YTHDC2 DROSHA GRINA ZNF441 NPR3 TANK CFAP90 CRY2 GPR142 ZFP69B CEP250 AADAC ADAMTS14 TENT4A FNBP1 RAB8A MYH7B GSN CCNB1IP1 ZNF99 FAM171A2 SF3B4 ARL13B TPBG FANCF SOX13 B3GNT4 ATG14 ABCG5 NR1I2 MTRF1L ACOX3 SLC6A7 CRHR2 TM4SF20 AADAT LRRC51 GPATCH1 CYP20A1 PSMA5 MSRB3 CEP350 CLDN1 ELP4 LMAN1 CHRND PAQR8 SYNJ2 BSPRY TFEC PTPRS DNAI1 TUBB SOWAHC DNPEP RFTN2 AP1S1 DCX KLRC3 BFSP2 ASAP3 CNOT6 SNRPF ADNP ZNF823 RUSF1 PARS2 PARD3B CCNL1 CYTH4 KRT85 PDCD1 MAP2K4 ZIC3 ODAM ZNF34 RPS4Y2 ZNF426 PPP1CA GPR25 ODAD1 TCF12 ASXL2 OXER1 ZNF639 BACH1 MAP9 CBL TFAP4 CMPK1 EDC3 CYYR1 AP2B1 KIAA0040 ZNRF3 DCLK2 TTPAL GRIA4 VEZF1 EPCIP PSMA2 RARG ZNF20 DDX42 ZNF302 SEBOX ZHX2 RUNX2 MAF1 SIX1 SHANK3 DNM1 FERMT2 ZNF440 SDR42E1 HADHA RUNX1 PHF1 PLAC1 ORM2 IL24 HSD11B1 TMEM132D DEFA5 MLKL ORAI2 FYN CACNA1I ZNF180 POGK TBC1D2B PPP6R3 USH1C DYNC1LI2 SS18L1 TRIM31 STXBP5L STMN2 SRPX APOL3 MPL TLN1 ADM2 PDLIM3 COQ4 CETN1 INAVA HS1BP3 ANKLE2 CACNA1F MAGED2 TIMM50 IFI35 GTF2A2 ANKRD36 PIN4 SMARCAL1 MICAL1 NKX2-8 PDGFB TMEM52 ARHGAP5 SEPHS2 RDH5 ATP2A3 COG8 S100G ZSCAN16 RALGAPA1 PRDX2 ZNF646 POLR3D MAP3K10 CYP46A1 PLEKHA1 HECW1 P4HA1 PI4K2B SENP5 KIF13A CSPG5 BTN2A1 SLC30A5 GALM MARVELD3 KCNH8 PRR5 AKAP8 CEACAM1 USE1 ZNF512B SHPRH TMBIM6 ANKS4B MBIP RBM26 HASPIN ATP7A IFNGR1 KLF14 ZNF175 SLC35A1 HOXC8 STC2 JRKL ZFP82 IKZF4 RBCK1 CRIM1 ADAM10 NAA10 ZNF74 PRG3 ACVR2B GPALPP1 CEBPD TBCA HOXD3 KHDC4 DNAJC2 VRTN LAD1 FMO2 NASP TASOR2 PLK5 LDHD REEP2 OR7E24 GNG5 GABBR1 TAF5 MANBA FAU AMY2B ZSCAN29 RPL37A TLR2 ZKSCAN4 SMCR8 DMAC2 CA9 LRRC3 ZFP37 GNAZ SLC25A5 SLC35B2 ZNF764 CBFA2T2 CRHR1 OSGEPL1 SOCS3 LY9 FTO GPR161 EXOSC2 HIPK2 PKP1 DUS4L NLRP2 PPIH POLB VN1R1 RNF25 PSG11 RABEP2 NRIP2 AP1M2 PMS2 TSPAN32 LCE4A ZNF420 CNTN2 ZC3H3 TNIP1 GNB2 KHDC1 PKNOX1 MRAS ZNF205 SARM1 GABRB3 TEAD1 ANP32E CORIN H2AC1 SEC61B ZNF10 SLC30A9 CLP1 UPK3A CYP24A1 POLR1C TNNT3 GFI1 AGPAT2 MGRN1 IGF1R TDRD3 MGAM SUPT5H ERN1 C14orf93 YEATS2 CNTROB FOSL2 NCKAP1 AKTIP PALD1 CEP104 ZNF345 KCNK7 ZBTB39 RASSF8 CEACAM21 BTC ANKIB1 C10orf67 CENPK GPATCH8 KAT2A POLR3E ZKSCAN7 EZH1 KCTD20 YLPM1 SORBS1 KAT7 HIKESHI RBM6 NOS1 PNMA2 AKT3 RIMBP2 ZUP1 HIP1 OR2S2 MBD3 ZNF675 CEP290 MBOAT7 KCNMB2 NDUFS7 ALDH3B2 SYNJ1 GPC2 FSD1 ABCC10 UBE2E1 ZDHHC8 KLK2 GP9 RACK1 L3MBTL1 TMEM47 ZNF521 ABCD1 CNP CHRNB3 CLK3 ZNF25 WTAP MSANTD2 CCPG1 HNRNPH3 ZBTB4 OPTN CHERP DOCK6 DNAH17 ADRA2C CBLN1 PPP1R12A CATSPER1 SLC2A3 SUGP2 SUGP1 RXFP3 ZBED5 CD70 SYT6 WDR24 CSF3R CTDSP2 FXR1 ERP27 SLITRK5 PRPSAP1 ELOA RP1L1 SLC16A9 LSM5 DHX9 CATSPERB CSF3 KCNN1 SEZ6L PRXL2B PABPN1 PIP4K2B ID4 HS2ST1 ZSCAN9 DDX54 BEND7 NOL4 SULT2A1 STRA6 CABP2 PRKRIP1 RGS19 ANTXR2 SIX5 DNAJB1 EDC4 GNL2 SLC10A3 SERTAD1 SRGAP3 RAB11B NRIP1 HOXC4 ZNRF4 ALMS1 ATP9B ALKBH8 SOX12 ALPK1 TTI1 STUB1 DENND2B PCDHB9 CHD8 ENPEP TMPRSS2 SENP6 PNKP GLUD1 UTP18 TOP2B ZZEF1 ZFAND3 ZRSR2 MTHFD2L FUCA2 GBP1 CYP11B2 NEUROG2 FBXO46 ZNF311 EDDM3A TET3 THOC3 STATH FAM222A ZSCAN26 DNASE1 ERCC4 PTAFR C10orf88 RNF208 NEUROG1 DYRK2 LUZP4 CTCF DDX21 RBM12B VPS4B IRF9 EFCAB14 PRTFDC1 HRH3 ZNF174 JMJD1C HIF1A CHMP2A NOX5 ZC3H4 IGSF3 CLDN17 DDX17 TACSTD2 MICU1 ASCC3 ATP12A CEP44 NME6 HOXB1 LAMC1 ZNF793 SLC9A1 MC2R FBXO17 TNK1 IGFN1 DOHH SLC25A47 FGFBP1 RIPPLY2 ABCA7 PTK7 DSG3 HOXD11 RNF213 NIN GOSR1 PCDH7 PUS7L EFCAB6 LCE5A ZNF136 NLRP7 SPRR3 EXOC3 TMEM8B OSBPL10 ZNF260 TTC9C TMPRSS13 PIGV EXO5 HNRNPH1 ANXA13 FGG ELAVL3 PLIN1 ZSCAN12 ARAP1 B4GALNT3 SYNGR4 EFHC1 CD79A COL1A2 GFPT2 NMNAT3 RFC2 TAAR2 THEMIS2 CLMB UQCRB USP6NL GPR21 FEV COLEC12 PRSS12 ITPR1 UBR5 UBXN4 ADH5 DRAM1 JAK3 GLP1R LRRC10 AQP10 MCM8 SNAPC5 CPNE7 GEMIN4 AVPR1A DSP KRTAP13-4 ZMYM1 TRIM32 NICN1 CDK13 RBL2 ROCK2 ZNF155 ZNF184 MUC13 ZKSCAN5 SENP1 APOA1 SPPL2B KLF10 SCMH1 SAFB BMP4 KDM5B ZNF207 A4GNT ESAM ODF4 SCML2 AFAP1 FUT6 ZFP36L2 PUM1 TRIM55 CHD4 TSC1 ZNF547 CCNB1 GLRA1 MYO1C CXCR5 COX19 NUMA1 SH3GL2

Column: 41419_2023_5788_MOESM3_ESM.txt--Unnamed_74
Caption: on five independent GBM expression datasets for all the human TFs [33] (Supplementary Table **S2**)  Supplementary Table S2
Genes (987): SERF2 TOR1AIP2 NBN JAM3 SLC66A3 PML ACTL7B KCTD5 METTL9 ALKBH4 IFT81 EPN1 LIME1 TP53I11 POU3F1 SARDH SERPINB1 SEC22C EPHB4 PAK1 PCNT ACOXL NFATC3 CYP2A13 ZKSCAN8 SCARB1 ZNF708 ZFHX4 CLEC4M KLHL11 TMEM95 SH3TC1 ITGB3BP ADAMTS5 SIGMAR1 PAX8 HTR1D ZNF133 LRRC66 EPHB1 ZNF558 FOXO3 CEL KLF4 FGF5 PLK1 MYL3 BMP5 PCMTD1 FXR2 APC2 ARID2 IRF4 RFPL3 CACNA1I CHRM4 EP300 SWAP70 LY96 TRIM49 MNDA TAOK3 LRRC37B ZNF135 NCOA6 TRIM29 SH3GL3 TNPO1 MAP1B OR1A1 FCGR2B ZNF226 MMP14 CEBPG MPHOSPH10 ANKRD17 TRAPPC13 CLCN3 PUM1 ICAM4 KMT5C NCOA1 NPY CRYGA GPR173 FSCN3 TUT4 MYORG FAM193A ZNF692 ZNF350 CRTC2 APBB3 DHX9 SERINC2 ERCC2 SCRN3 GFRA4 NOM1 MGRN1 ZZEF1 DUSP9 OMP CCNG2 RPS6KB1 FICD GAPDH FOXL1 ATP2A1 ZNF444 PSMD10 ZNF8 CDC20B GTF2I SNAPC4 SULT2A1 HSPBAP1 PRR7 VCPKMT WSCD1 PACS1 UTP15 CTNND2 ATAD2B GRAP PNKD NKAIN1 FAM3A ZBED5 CLEC5A IRAG1 CSGALNACT2 CCDC116 PCM1 ACOX1 KLHL2 CRHR2 BLK TRPM6 ZBTB22 ERBB4 IL18BP ZNF292 IL24 NXF1 PNPT1 CTDSP1 ZNF580 DGAT2 ZGPAT EFCAB6 PGR COL5A1 ADCY1 FBXL13 SETD5 TCERG1 CCR4 GYPB OAS3 MRPS12 TBL1XR1 DPYD ZNF385A MDFIC ABHD2 IER5 FASN SMG8 SYT4 LRFN1 GPT2 GNAI2 TEC NFXL1 NFIA GRB14 DSG1 NLRP7 BRD8 CR2 NOL11 CENPC BPIFA3 FAM162B ZNF512B CAPN10 NEUROG3 KLK3 LSM6 DMTF1 GSK3A STK33 TBKBP1 CENPE MARCKSL1 NKIRAS2 PROZ ATP2A3 EPHA6 PPP2R5E ZFP69B SH3BP1 TNRC6B CLEC16A DCAF7 DDB2 RABGAP1 ZCCHC12 HCFC1 GIPC2 TSPY2 FGFR2 ENTPD4 KLHL20 ING1 SNX31 SYNGR1 NOP14 SF3A3 PTPRS ABCA8 KLK2 FAM186B COL3A1 GUCY1A2 SUN1 GDF2 TRIM33 ZNF177 ZBTB44 CRCT1 CIROZ GUCY2F POLD4 LCOR ADAM22 IL37 SLC5A4 YOD1 HES6 NUTM1 VSX1 FERMT3 MS4A12 ZNF44 IL19 CDON CLCN6 ZSCAN9 SRR NUDT1 BAG6 HSFX1 SIRT1 BBC3 ANGPT4 TMEM184C TAF3 PIK3C3 SGSM2 MPPED2 ZNF20 PLIN4 EXOC3L2 PPP4R3B AADAC NFKBIZ SACM1L HUWE1 FMO1 TDRKH TP73 CLCN2 SPX AKAP1 SFSWAP KIDINS220 ANO6 SMARCC1 ATF6B BTG3 TTC17 ZNF175 SPAG16 LRP1 MFSD11 DBN1 FOXC1 ZNF446 CDKN2B TRIT1 PLAC1 RBM23 PER3 REST CCT2 CST1 MYO9B ENDOD1 IL3 PEBP4 LDHA APOA1 BRWD1 ZNF17 TESPA1 SMC3 RNF122 LRTM1 HECW1 CXXC5 CALCA CNOT6 UBE3B ERP44 DOCK8 TULP2 PLCE1 MYOF VDR VAX2 CDC42EP2 USP6NL PRAMEF8 GNA15 N4BP2L2 LRP8 GSTM4 MED30 NXPE4 KIF3A BTNL3 MACF1 SPIN1 MRFAP1L1 MTNAP1 DLST TP53BP2 CNNM2 MCAT BDP1 CEP112 RBM15 PLEKHA7 NFKB2 PPP1CB SOCS7 ANAPC7 OSBPL3 MAL2 MED12 PSMB2 SLC11A2 C2CD4B FRMPD3 KDELR3 KRTAP2-4 BCL2 MPST LARP1 CACNB2 EFHB ZSCAN26 LSAMP ARHGEF7 STK32B NTSR2 LMO2 HLA-E JMJD1C ZNF180 GABRG2 POU4F1 EP400 TSPAN10 GCNA LRRN1 RBMS3 PCDHB10 SOBP MSMB ELF2 CHRNA4 TAF1A MYADM PRPF8 CNTFR RAPGEF6 KRT2 TEAD2 C8G SLC4A2 ZNF550 PITX3 ZNF670 COL1A1 WDR89 CD2BP2 DMBT1 PLEKHG3 SFR1 ZNF260 ENC1 SS18L1 DLGAP2 MYH10 ZNF280C ZCCHC3 SERPINH1 TMEM260 KLK8 E2F2 FAN1 ARSA KIF14 CDHR5 HEXIM2 EGLN3 IL12RB2 RP9 SHPRH PADI3 SQSTM1 REPIN1 MSH2 GSS ZNF107 FOXJ2 PI15 KATNA1 TOP3A CIRBP CBL HMGXB4 DBF4 SLC25A17 ZNF654 BMP6 ADGRF4 ADD1 KPNA4 RBM6 MIDN SCNN1A EPHA1 SAMD9 TMPRSS6 GLP1R GINS2 TPH2 DMRTA1 CDAN1 TMEM154 RABEP2 GLE1 DGAT1 DZIP1L FLNA ADGRB3 IL36RN GRAMD1C OPHN1 CCDC7 GABRR2 SYNGR4 YTHDF3 DNAJA1 ADM2 DIPK1B GP2 ZNF530 DNAH12 SOX8 KRI1 PARP2 MON1B SEC23B KRT6B ZBTB5 APCDD1 RCOR3 TERT ZNF837 ACAP3 TCN1 SLC2A10 CTSG RC3H2 L3MBTL1 EMP2 VIM SLC44A4 TACC2 INPP4B MMS22L TMEM8B MNS1 ZNF14 MB KIF3B PCK1 ZBTB18 CDK8 P2RX1 STK31 KIAA0408 NUP188 ALDH3B2 CTDP1 EIF2AK2 BARX1 CD5 ARHGAP30 WDR87 CDK19 ADAM15 ANKAR ALOX12B SUCO ZSCAN20 SACK1H PPP1R11 RNF214 PLK4 ICE1 PNMA2 POU3F4 FBXO21 RUSF1 CHMP2A GPSM2 KMT2A TRAPPC3 BRWD3 VEZF1 FGF22 DNASE1 ARMC7 YBX2 UNKL CFAP410 PTTG1 KCTD10 CDKN1B MID1 TET2 SLC35A1 RRM2 PHF20 DDX18 MARCKS KHDRBS1 SRP54 TBX3 CABP2 CALCR SOX12 ZNF519 CYP1A2 ADRA2B ADRB3 TSPAN3 CD1B MAZ CASR ZNF212 SRP72 SUDS3 CYBA LYPD6 EPHX1 CHRND HEY2 CDCA7 ZNF280B OCA2 ARID1A IKBIP CCDC93 ILF3 ALDH3A1 CALHM2 MRPL39 SFXN1 ZNF229 YTHDF2 DNAJC8 ARAP2 ADNP TSLIG2 LRRC51 MS4A6A ELMOD2 FHIP2B EIF4E2 GIGYF2 TADA1 KDELR1 TRAF7 FZR1 RALGAPA1 ROGDI SLC38A5 TNFRSF1B MAP1LC3C B4GALNT3 BSN GSE1 S1PR4 TCF25 CYP24A1 PPP1R15A ARHGAP28 CLIC2 CATSPERB TMEM204 BMP3 VENTX CD81 CHAC1 JAG1 MYO9A OR8B8 HOXB8 XRCC5 EVPL LZTR1 PCBP2 SACK1B MFSD1 ETV1 ADAMTS6 PTGS2 ZNF486 CPE SSH3 ZNF181 ZNF335 TASOR2 ARSD ZNF681 HNRNPDL CEACAM3 KLF13 RAPGEF2 ZNF143 LILRB1 INSL3 PEX11A SPATA31E1 GLMN DLL3 ZNF540 NPRL2 ZNF22 TRA2B TPRA1 PASD1 RBFA CDSN KLK4 PLIN3 HMGB1 CDK13 ERAL1 SHD IL36A ZNF275 ZNF43 ALPI DOK4 TROAP NUCLEOLIN PGPEP1 SYTL2 ELOC DENND4A PLA2G4B ACAD10 MNX1 GALR2 SLC17A4 CRIM1 TAGLN3 JRKL CAVIN1 ARHGEF16 ICAM5 STUB1 ZNF711 YTHDC1 HNRNPUL1 GAB1 ZNF227 ADD2 DMWD STK11 NFKBIA SEC14L4 GPRC6A LENG9 LAPTM5 HNRNPH1 GPATCH4 EXOC3L4 ZSCAN21 PALS1 TAF4 TLR5 YIPF6 ABCG5 APOC3 SIX5 PIGR CAP1 IVL SORBS1 LLGL1 EHD1 IRAK1BP1 CADPS ZNF529 RPS11 RPP30 SLC12A5 TPBG THAP9 KHSRP CDK9 C11orf71 IFT140 CARD8 MUSK CRHBP S100A14 G2E3 HSD17B2 SMOX SYNJ2 HSPG2 GBGT1 TOX3 CIC TBC1D8 BIVM ZNF589 CHRM5 MIA2 ZFP1 SMARCB1 RBM10 GARRE1 RABL6 EPS15 USP11 G6PC2 CCDC62 WNK1 OSBPL6 ZBTB38 FILIP1L PACRG ASXL3 AHSP TRPM1 ZSCAN1 PDCL NAT16 ZNF397 MIER2 PHF21B ANAPC1 DUOXA2 CCSAP BRCA1 KDM1A DND1 APOBEC2 PRM2 TMPRSS13 CACNA1B ZNF398 MBD2 HNRNPM ANP32A BBX TCIM DKKL1 HPX RNF39 C3orf70 TM6SF1 CCDC9 PGLYRP3 ARHGEF28 PIK3IP1 SEC24A ZNF606 SUPT16H BRPF3 FRY YBX3 SPCS2 DCTN4 PROM1 CPS1 PATZ1 DPYSL2 ZNF222 ZC3H12C ZC3H10 ANO10 NUP133 CAP2 GLUD2 IFT80 BPTF CKAP2 RNF25 RASAL1 CDT1 ECD DDX17 LRRC40 NPAT ZSCAN16 CCL2 UBE3D SCUBE3 BCL6 ZSWIM1 KCNJ15 ANKMY1 HSPA1B SOX15 TEX264 DERL1 WT1 INPPL1 MDC1 CREBBP HERC1 BORCS6 PAK5 GTPBP3 RAB11FIP3 UVRAG USP46 ACP4 SCAF11 EARS2 ZNF703 DMP1 SLC34A3 THRAP3 CYP2R1 SAP30 POLK ARPC1B ITGA4 SNRNP200 ZNF30 PLGRKT ACTR3 ZNF140 STAB2 LILRB2 VAC14 VPS37B TCFL5 LDB1 GPNMB TRAP1 LAMTOR5 ZNF354A SHBG ASGR2 PRL EPHB2 CTTN ZNF425 CCNJ TPPP2 TMEM190 SNRNP35 JOSD2 COL28A1 VPS53 RAX2 CNEP1R1 PEF1 SLC35B4 ENPP4 C3AR1 ERGIC2 PMM2 HOXA11 TECPR2 SBNO2 USP24 SUSD5 TAS2R4 CCDC85B CEP126 NPBWR2 LRATD2 REG1B CDCP1 CDK5R1 TSSK4 SERPINB13 CMAS DNMT3L SMURF2 C1orf53 MED13 ABCB4 PPP1R18 PCGF2 UBTF MOG GRIK3 CXCR5 FAF2 TRIM35 HCLS1 ZNF684 ABRAXAS1 RAD18 MAPK8IP3 GIPR DENR RAB3IL1 RDH10 CDC20 BSND ADPRH ASCL1 NCKAP1 GTF2IRD1 RFNG TMPRSS15 POLR3C RPRM NDUFB1 TTR IDS ADAM20 ZNF695 PIEZO1 ARHGEF18 GRAP2 DENND2D LUC7L3 KXD1 ZNF341 GPA33 MYH13 GPR25 COLQ RWDD2A TRIM15 BRD7 TRMT2A GPR52 HAGHL GABPB2 BACH2 ART1 PRKCI METTL16 PIP5K1C THOC2 EFCC1 NPHS2 LARP1B IGF2BP2 SLC30A2 CYSLTR2 GPT NCBP1 IL18R1 CDH24 EVI2B RPP14 GPBP1

Column: 41419_2023_5788_MOESM3_ESM.txt--Unnamed_75
Caption: on five independent GBM expression datasets for all the human TFs [33] (Supplementary Table **S2**)  Supplementary Table S2
Genes (982): KLHDC1 AVPR2 HEY2 MED26 DDX11 TM4SF18 TLR9 PSMB7 ZSWIM8 IFITM5 DENND4B MALT1 PPM1G RAF1 SLC51A RAB12 LGR4 HNRNPH3 KIFBP ATP10B CAMKMT ZNF433 KAT8 DDB1 TFDP2 SVIL UBAP2L MPZ PLEKHG1 ZNF426 TLE5 COL6A1 PRKAB1 BCLAF3 C5orf24 GORAB ALDOB SNPH FAM107A SACK1E KAT2B SYN1 GYS1 ALOXE3 DCST1 GNRH2 TRPM2 BTN2A1 SDK2 SAMD11 ABCC2 CACNA1E C7orf57 VAX2 GRIA2 LY6G6F SNN HDAC2 CHRNG KATNA1 ZNF551 OBSL1 KEL TIMM8A SAMD9 DNAAF2 TBKBP1 LRRC31 AIRE DDIAS NDE1 ARHGAP6 MFHAS1 GOSR1 RHOG SART1 BRCA2 ZP1 IRF4 PEX1 MAN1B1 ZHX3 CRY1 CREB3L4 NKX2-2 CHD7 ANKRD50 ZNF527 HTR1E OMG COL1A2 CEP89 S1PR2 EDN2 EEF2 SP2 CABP2 CHRD SOX13 AHCYL1 PPP2R5B PHKA2 FUCA1 CLCN6 PUS7 ZNF236 PCSK7 HMX2 BMP4 APCDD1L NID2 DYRK3 STAG2 TM2D3 LMNB1 CCDC9 NONO RBM38 MEOX2 SEMA6C DDX60 ATAD5 ZNF311 MEIS2 HINFP ZNF555 PAX6 SLC6A4 CACNA1I KDM5B CLEC11A POLA1 CXCR3 OLFML3 UAP1 KCNJ14 ZNF773 TM7SF3 MIER2 CNOT1 CALCR UGT2B11 MTRFR PRDM7 FRMD4B GPS1 DPH7 MISP ZNF439 BTBD2 PDIA3 KISS1 OGN SNAPC2 MUC5B PGAP1 ANP32E ATOX1 HDIP1 CREB3L1 LGTN TSPO2 DIDO1 KSR1 CFAP300 TRAM1 SART3 ELOVL4 ZNF428 SNX16 STRADA CLEC3A ARHGAP9 ZNF787 LY6G6D CTBP2 DNAJC8 MAMDC2 KLHL5 DUSP21 CXCR5 MTHFSD IL1B HARS2 TTC22 FOXJ1 CPAP COL11A1 KHSRP ASCL2 PRICKLE3 TNFRSF8 AQP2 CARF HPGD ASNS FKBP8 GJA4 SLC22A6 PDCL TBCE OXER1 TNK2 DICER1 DUSP18 COA5 KCNAB2 HMCES VIT PPP1R13B DMTF1 MYNN FRMD1 UHMK1 CDC20 AP1G1 IKBKG IRF2 ZNF782 WIZ P2RY12 PTER PKP2 EZH1 SASH3 ENTREP3 EPS8L2 SERPINA10 ZFP37 CFLAR HNRNPR PSAT1 ZNF41 COPS7B GFRA1 PCSK9 ZNF197 LCAT ZNF227 MAB21L4 DPH6 TLNRD1 SEC14L3 PRRC2A TP53AIP1 HRG KIF23 THOC2 LYST GAB1 JAG2 HNRNPK FBLN7 SEC16A RNF43 ZNF85 TP53BP2 PRR7 NPR3 ZSCAN5A GJC1 SLC9A6 PON1 NDUFAB1 CRYAA TIPRL CCDC186 ZNF45 GJA9 MYOF CRP USP22 SLIT1 PTOV1 HIPK2 EIF3L FAM13A CAMK2N1 NACAD LRSAM1 MAN1C1 CARD14 TNRC6B SRSF3 AFF4 CTSC PCBP2 SDR16C5 DKK1 DDX27 CEACAM1 ZNF707 IQCN CER1 XRCC2 PRKCI AKAP13 ESRRG CASP2 PARG DLGAP5 IL17RD TREM1 TSSK3 PDE12 TAF1C HRK MSX1 ZBTB33 TMEM106A LRRC3 NOL3 C18orf54 AASDH ATP6V1B1 MAS1L GCC2 GPR27 TENT4A RHOD DPF3 AP2A1 CRHR1 WWP2 DSE CTNND2 GPLD1 ORC5 SKA1 METTL4 PLEKHG2 MYO9A POC1A ALX4 LYZ PHF20L1 RAB42 KLF15 RAI14 RCC2 SMYD5 TSPYL2 PQBP1 RAC2 BDP1 RRAGB PNN PRR3 MPND FARSB SS18L1 PAX2 KPTN SSX3 TPO CBX2 MAJIN LSR PICK1 CRTC1 KDM4B ABCC5 USP38 ARHGAP32 SNX20 CSF1 GPR135 CDKAL1 GH2 MBD3 SUGP1 IVL MEX3C NXPH4 SMAD6 GYPB RBM5 PNISR LAMA5 DCLRE1B ZSCAN21 TRIM28 TCEA2 SNAPC3 ZNF146 CEP44 RORA MYCBP CCDC14 MAB21L3 DNAJC7 SHH CRISPLD1 SERPINA2 DPT RASSF8 VRTN MPIG6B FAM114A1 BRSK2 MIB1 NTAN1 ZNF200 TGFB3 CHD3 COPS5 SLC17A8 QDPR ITGB3BP RNF19A SHE ZCCHC7 GFRA4 AMPD1 SIT1 RTL10 CAPN10 ZNF300 EDRF1 ADSL ELK4 NARS2 DAPK2 HDAC6 TP53I3 TOP2A TBC1D32 ZSCAN2 E2F4 HMBOX1 HOXC8 MMP11 GLI2 DNAJC2 SLC30A2 CD226 S100A11 EXT1 ALYREF MLXIP CORIN KCNT2 PDPN NAMPT SERINC3 SRSF1 TNFAIP8 ATP4A TADA1 UTS2R SH2D4A RASGRP2 TAF5L TASOR2 ATXN10 ZNF547 PTGR2 CLDN9 NSUN6 MAFB N4BP2 METTL8 TRA2A GRIN2D EPB41L4A HIBCH ALDH3A1 EPOR RECQL MED29 MYO7B LAYN FZD3 PHTF1 EPHX3 RNF208 ZNF467 DAPP1 HGSNAT MAU2 GUCA1A USF3 KDELR1 VDR ID1 SLC25A53 PDE5A KIFC3 KIAA0319L VEZF1 HHEX SMAD9 ANKFY1 EIF4G1 ZNF92 CELSR2 LANCL2 UBA2 SPINK4 DEFB118 ENO2 ADGRF4 SYNGR3 TFEC RBMS3 APOL5 RAD1 RNF39 TACR3 FXYD6 PLD2 CAVIN2 NRDE2 APOBEC3D TAS2R19 OR2J3 TET2 PJA2 UBAC1 SLC19A2 ZNF557 SST ZSCAN16 SMYD4 APOM FAM161A ETS1 VAV1 ESRRA SRSF7 SDCCAG8 FEN1 SPART MOB3B RALGPS2 LAMTOR2 DHX40 SAC3D1 IL17RC RNGTT SOX8 NFATC4 CLEC16A TBC1D13 HOGA1 FIBCD1 SUDS3 KDELR2 PLCXD2 MYH11 SMARCC2 YIPF6 ARL4C NOC2L ARID4B SARM1 DNLZ GHRH ETAA1 TBP NMT2 CTHRC1 ITGA2B MED12 ADGRA2 HPS4 TTC33 AZU1 STIL GAS1 CEACAM7 FGFBP1 ADARB1 ATP2A3 AK9 SYT9 CHD1 SLC26A7 EVA1C ABCG5 ZSCAN26 RECQL5 ZNF10 SLC17A4 ABCG2 PPDPFL OPRPN LHB COX19 WDR59 APOA1 TIMM10B TRAF6 DIP2A PPP1R2C ADAMTS12 MOV10 LMTK3 COPS3 ACAD10 RMI1 CDKN2A SLC16A13 RHOC TDRKH SCAF8 HMG20B RAB11FIP3 ATF5 GNB2 GP1BA PCNT ZNF790 EIF5B BSND EFHC1 CMYA5 NCKAP1L PPP1R2B DAZL LCE3C BORCS6 MAPK7 LRFN1 LMBRD2 PCMTD2 FAM186A SLC37A3 CHRNE NMRK2 TCF3 BARD1 MOXD1 SACM1L ZNF566 ZNF684 SCML1 RELCH BPIFB1 COBLL1 RUSF1 TRAPPC10 KCNJ5 GPR87 MEGF8 ODF4 TNFRSF13B BTBD9 ERAP2 MTCL2 PITX1 RNF19B PURG INSR PAF1 VASH2 OR1D2 LCOR RBBP6 MYF6 CSF2 TMX1 KCNH8 DCBLD2 INSIG2 TAF2 ZNF442 SLC17A3 MOSPD3 SLC16A10 ZNF708 GPATCH1 IKZF2 RBM15 PKN3 AP4B1 ING5 RUNDC3B MC2R OR10H3 CCKAR PHC2 RNF169 GPR19 ERCC5 PDCD1 CNTRL R3HDM1 ZBTB1 GRM8 LMX1B ZCCHC14 VPS50 TRIM33 BAZ1B CTH SAPCD2 ATP2B2 IL2RG MIDN SOX4 TFAM BLOC1S1 GSK3A ZNF721 ETV6 LMO4 AIF1 EFNA5 IKZF5 LUC7L3 TEX264 MNMIP1 CDH8 ARIH1 CCT4 TTC3 OR3A2 NAV1 YPEL1 INTS6 COL4A1 ZNF662 COMP ANKRD13B KIFC1 SLC52A1 TNN ZNF177 ZSCAN9 GMNN ZNF136 MPG PODXL BACE1 PRKDC ZNF696 FIP1L1 AGRN CTPS2 PRLR EARS2 PNPLA5 GIPR RAB8A TMEM59L EBAG9 DUS1L U2SURP RUVBL2 DYNC2H1 SLC25A36 HOXA2 CLCC1 NUP54 TNPO3 HIPK3 INTS1 BCL2L10 SNRNP70 GARNL3 KCNG1 NOTCH1 ZNF266 RCN2 SFRP5 MGAT4A ZNF140 SHC2 CREBZF NOD1 CAVIN1 CHMP4B MDFI CHRM4 CFAP20 CPLX3 PHLDB2 SLITRK1 RUFY1 PLXDC1 DOK4 SPATA7 MYCN THOP1 CYP2A6 ALPP TOR1AIP2 MPPED1 ZNF211 ERN1 RPL10 MUSK CLDN23 NPBWR1 FAM234A DNAJC27 SETD5 TSPAN10 CYP3A4 MMP15 EEF1AKMT3 KANK1 ILF2 PKP1 PIH1D2 NPAT ENTREP1 LRRC37A3 BPIFA1 CHRNB3 CCL1 TBR1 CEP57 PTCD3 ZNF253 POU3F3 RBCK1 ALDH3B1 MYH1 CCT2 ADH1C TANC1 TIMM17B G2E3 ABCB9 KRT19 SETD2 PLEKHA4 ADRA1D H1-7 TBC1D2 ZNF331 ARID4A POLK ADAM8 C1orf116 FOXN4 EPHA4 TCF12 MAPKAPK2 STEAP3 POT1 AKIRIN2 RGS2 ZFP30 HDAC1 AP1M2 APC2 ATP5PO CERS2 TOB1 CARD8 ZNF404 MAP3K14 CAP1 SOS2 SYCP1 RHOXF1 SOX6 MYOG LRCH2 KRT12 AVIL AMBP CEMP1 HES2 SREBF2 LIPT1 DNAH2 ZC4H2 ARHGEF18 SRSF4 COL9A1 NDUFV1 ZNF43 NAAA ZNF2 PEX5L YEATS2 SACS AFAP1L1 PRKD3 HRH3 TRAFD1 HAUS5 SWSAP1 AMPH ZNF672 AMMECR1L TRPS1 MSANTD2 IL17RA WDTC1 ACSL4 DOT1L ASF1B UBE2C PPIC ATF7 PCBP3 CHRNA4 AGPAT2 FHIP1A ZNF141 SHC3 SERPINA4 ACVR1B GALNT13 C17orf75 MICALL2 MYL2 CYLD NOM1 PSKH2 PRDX1 INTS5 ZNF610 HCK LRRC3B CASP3 HAUS6 ZNF606 ZNF212 CDC25A SEC61B KLHDC2 GLRA2 AKT1 DPP7 MFSD1 JAK3 ZNF230 SCP2D1 GADD45B GANAB ANAPC16 ARPC1B NPY1R SECISBP2 IL2RA BTNL3 KLHL9 RAB22A PPP1R16B ZNF521 SH2B3 RBM4B NES MICU1 SF3B1 TARS3 VWF ZNF222 POSTN EXTL1 INHBE OLR1 DPP8 MEX3B DNAH1 TACC2 HNRNPUL1 FOXN3 UGT3A2 GPATCH11 CDC25B IRF3 NFIA S100P PGLS KCNIP2 CRHR2 KHDRBS1 ZNF202 RAD54B NRF1 SAXO6 PRELID3A CENPK UCP1 PPP1R1C

Column: 41419_2023_5788_MOESM3_ESM.txt--Unnamed_76
Caption: on five independent GBM expression datasets for all the human TFs [33] (Supplementary Table **S2**)  Supplementary Table S2
Genes (971): BCL2L10 SALL4 CACNB2 CNN3 PLCB4 ENAH AFF3 MAPT ACTL8 GCC1 TNXB USB1 FAM234A FERD3L ANP32A ZNF671 IL4R APLP2 TSPAN9 HID1 NEK6 NR4A2 TCERG1 LCOR CACNA1B PRKDC KCTD6 MARF1 PRKRIP1 ZKSCAN8 LNPK ZNF283 JARID2 RPUSD1 HELZ2 NPPC PSPN SP2 RNFT2 KIFAP3 MAST1 CLIP2 NUDT11 CTSC E2F2 STK11IP AQP6 SLC15A4 ECE1 ORC4 TMEM145 RXFP2 KRT71 ANG SERBP1 PHKG1 MAN2C1 NANS ASB1 PTPRCAP PRICKLE3 CHST5 EMX1 TAS2R16 CREB1 VAMP2 ESR1 LYPD3 AK9 CLEC5A PCGF2 CAMTA1 SRSF9 MEFV CD3D ZMYND8 CRX CST8 CBX7 ADGRA3 KLK1 IGSF5 UBR2 PAX7 MAP3K10 AVP FARSB IFIT5 NOX1 ZNF180 EGFR EEF2K NADK2 LCN15 AFAP1L1 EZH1 RYK ARID4A RHAG CSF2 DRD4 THAP12 BZW1 RBM23 CALCOCO1 CLHC1 ZNF141 TTC21B ZNF124 MFHAS1 EIF4A2 APPBP2 PHF21A MIB1 NMRK2 TGM6 CAPN15 RBM34 CAST ADPRH MYF6 PTEN ARMCX5 EML2 LARP4 ZNF397 GNRHR OLFM1 SNX20 CFAP410 CPA3 PKMYT1 GEM MCTS1 RAD51C BACE2 PPP2R1A MED12 SPTAN1 ZNF789 ALAD ZNF236 CSNK2A1 CHRM4 COL6A2 ZNF235 PPARGC1B CD93 SPATA31H1 GPBP1L1 SETD4 HP1BP3 NNMT MBOAT7 PAXIP1 ZNF500 MLKL LCLAT1 MORN4 CST1 SAPCD2 THAP6 DCAF16 KLHL23 METTL4 ARL2BP SRGN PDE4B KLK11 MAPK7 DIAPH2 SOX11 TECR CR2 GRIA3 PPP1R17 TRIM26 STH IL17RA ADAM15 HIGD2A ACOT11 NXN DLC1 PLG ATE1 ASXL1 SUN1 PRODH2 KCNK15 PXT1 HTR1B SLC38A2 EXOC7 ZNF559 NECTIN2 ACADL BFSP2 LGALS8 AAMP TNFSF4 SUZ12 TSGA13 PAX1 OPA3 SLC5A10 CDH8 CDHR5 SRP72 CACNA1F THOP1 MOCS1 GDF9 EXOSC7 TNFAIP2 IL19 MAD2L1 SCRIB DGUOK MOB4 PPP2R3C UCN3 HIC1 ODAD3 NOP56 MAML1 ZNF426 POU4F1 NCAPG2 SIX1 KDM4B SP4 RSBN1 FLT3 TRIM33 LRP10 ADAM9 SEMA6B PILRA NLGN1 RIOK1 TRMT10A FBF1 ZNF462 RIPK1 CTSS SYT1 PSRC1 RAB34 CLDN3 RGS19 NCAPD3 CAPN9 ARL15 HTR1A VAV3 ALG3 NFATC2 TMEM158 ADNP CBX1 ELAVL3 HCAR2 CELA2B PCDH1 POLR1G ATP2A3 CXCR5 ZIM2 STC1 SYK SASH1 CDKN2D PDCD7 MEF2B BNIP2 SNW1 KHDC1 CALML4 RTN3 PON1 CD200 SMIM3 PARK7 CELF2 ODAD1 APC2 CEP192 ZC2HC1A ADCY4 CORO1C LBX1 NOTCH2 SMARCA5 ZNF227 ZNF83 PATZ1 GJA3 ZNF700 NAGLU UNC119B USP1 PTK2B COX11 MAT1A ANP32B TRIM5 NECAB3 EIF4A3 OPHN1 DKC1 SCLT1 LRRC73 HSPB9 ZNF281 PSMB2 CACNA1I CARD10 SLC5A5 SPRY2 HDAC6 ZCCHC3 CD163 SNIP1 NALF2 FAM222A UCN2 A4GALT EPB41 CHSY1 CRB1 PTPN22 ZNF615 WNT6 FOS THAP1 ARAP2 CYP4F3 ZNF177 JPH2 MGRN1 ZNF212 TIAL1 MTCL2 IK UBA1 CDSN ASCL1 COL9A3 HMG20B LAMTOR5 BCL7C CNOT6 FAM13A EIF4G1 PROSER1 XPO5 CLPB PRDX2 UBE2D3 DARS1 CDC20 GNPAT DHRS9 CERT1 IFI30 MNT HOXB13 WDR89 MAP3K6 ADRB3 FMC1 VGLL4 USP37 CHRNA2 CHD4 DNASE1L3 PRP4K C4BPA SREK1 MRC2 KIF21B SCGB2A1 EEF2 YAP1 PSG9 ABCA1 CDCA2 PLEKHG5 SLC6A14 HJV ZNF652 A1CF REXO2 RAF1 FYB1 CTLA4 PEAR1 CYP2A6 FMNL2 IPO4 BRWD1 RCAN1 MID1 RHOT2 ZNF721 HLTF AMH ADAMTS6 SEMA6C SCARF2 FAM120A ZNF416 MSN SBNO2 TRAIP VARS1 ISL2 SOFU1 COL1A1 PLD4 CSNK1D BCAS1 APOM AVPR1A GAD2 CDC7 SLC24A4 ZNF709 OPRM1 HOXC12 RAB11FIP1 KRAS WNK3 P3H2 ARHGAP27 SRSF3 COL4A2 IRX3 ESRP1 MACROD2 TAB3 ZKSCAN5 MSANTD2 ART4 GTSF1 SHROOM1 ZFX ZBTB35 ALDH7A1 BTAF1 LHFPL5 KHDRBS1 NPAS3 ANXA2 ADARB2 GGN PKLR NCAPG CACNG2 CEBPZ RBBP6 KANSL1L NR4A1 RBM5 SFI1 C22orf23 TAS2R19 TICAM1 GAL3ST4 CFAP53 LMNB1 ZIK1 INHBC LZTR1 SERPINC1 SLC25A36 ZKSCAN3 ALDH3B2 TUT4 KATNBL1 TTF1 TWNK HCLS1 CHAD FAN1 BRINP3 PIK3R1 ATXN7L1 PELP1 TEX10 SLC34A3 CIITA AHSA1 MFSD11 SOX8 PASD1 HOXB6 EHMT2 CERS2 LRRC56 GJB1 DNAH3 CDKN1C EVI5 ARPC1B ENTR1 GPATCH8 CDK18 ATF6B WDCP UST BMP7 DHX16 MXD1 ZSCAN26 TCF12 WSCD1 RASL10B GH2 XPNPEP2 GJA8 TP53TG5 ANGPTL1 MAFA AZU1 BCHE C6orf47 VILL EMSY RPS2 HMGN4 SLC1A5 MAMLD1 AURKA NKTR CNOT8 PML PTPN11 POGLUT3 CHD8 AQP11 JSRP1 SEC61G UBE3A GMPR FBXW11 CD1B PRPF40A INO80 ZNF649 RBM22 POGZ CTNNA2 ELMOD2 WNT11 ADAMTSL2 CCND2 POLI EXO5 GPRC5C TMPO MPL FGFBP1 DDX10 UMODL1 ZNF91 PRLHR WDR81 THADA H2AP C10orf95 AP3D1 GTPBP4 EPN1 L1CAM YTHDF1 IBTK ZNF419 RIC3 UBA2 BPIFB2 MID1IP1 GPRC5D GPC6 ZWINT CRP TBC1D13 SPMAP2 XBP1 SF3A3 ZNF793 NPRL3 CHST4 PPM1D CEP162 HECTD4 ZNF146 SLC35G2 SF1 CEP57 ASB7 BORCS6 SRRM4 CEP250 SOX10 PIF1 HNRNPA0 THOC6 CLCN1 SHC2 ZNF14 FOXN3 HPS4 SUMO2 ARID1A MEX3A SIX6 SDC1 ABCG4 RWDD2A GYPA FITM2 GAPT KMT5B ANGPT4 CHRNA4 IL6ST CCL22 SYCP1 MCL1 MAP4K5 FUBP3 KLK10 KANSL1 C6orf58 ZNF117 SNRPN ZBTB39 PSMC2 HIC2 CEACAM3 TSPYL2 GJA10 PPAT MPZL2 TUG1 PPFIA3 CYP26B1 SMAD4 RNF150 MRFAP1L1 TEX11 LRRC4 ZNF587 DAZAP1 RPL4 RTN4R KLHL25 MTHFD1L GAB4 RGS14 TP53I13 HOXB9 TMEM252 FBXO39 CRTAP KANK1 GSDMD ETV2 GPR15LG IGFBP4 ACOT8 MAFF NIPA2 EDC4 ZNF253 ZNF207 TRIM28 ZNF662 PRRC2C CCIN RAD51AP1 DAPP1 ZNF571 BMPR1A C11orf16 RING1 CDH15 OLIG2 CNIH2 ZNF225 KIF6 POMT2 SMG7 BICD1 GRIA2 TSPAN2 YME1L1 TP53INP1 SRRM1 CACYBP TSPAN3 CCL20 NARS2 NEUROG1 ACSM3 IL21 EPHA1 FGF23 LCP2 VPS13C SPINK5 FCN1 ALX1 GLT8D2 ARMC5 NHERF2 SNX15 RHOQ ADM2 CEBPE MFSD8 USPL1 MAZ EMC2 DEDD2 RUNX1 DBN1 NAT8 TOP1 PARD6A FAM163A ETFDH DDX6 ITGA7 COL4A1 MAP3K2 TFB1M VIRMA PURG CDC42BPA RNF126 IL31 H1-3 PIP4K2A SLC5A4 SYNGR2 TCFL5 ZSWIM1 PTPRS RABEP2 SLA MED19 MANEA TENT4A ZSCAN9 ZNF99 EPN3 CMKLR1 TMEM132D GUCA2A DBF4 CCN2 SPRY1 RP2 PRAMEF12 ANKRD29 KLF15 EML5 ZNF197 PIERCE1 WNK2 TNC REST INO80E ARHGAP42 ACAP1 HERC2 ENTPD4 SLC1A7 NCOR2 CELF3 PLCB3 CDK2AP1 PRSS21 SLCO2B1 DLL3 SMARCC2 SIPA1L1 RBM17 BRPF1 AASS DTWD1 CACNB1 DENND3 KNTC1 LHFPL6 ZNF572 CYP1A2 ABCB11 MORC3 ARGLU1 SNX4 HNRNPA1 NNT POU2AF2 PAX6 DCLK2 GARIN4 PMPCB CCDC174 GPR173 POLRMT ZNF766 SSRP1 MMP11 EMP3 ZNF219 MYOG SELENOP ZNF202 GPN2 MIDEAS RFXAP ZNF439 NBPF15 MTMR11 TMEM259 TET3 MOV10 KRI1 PCDHB8 GLP2R FOXP4 BCAT1 SH3GLB2 KCNJ10 LUC7L SULF1 CRH CC2D1B TOPBP1 REEP1 KLHL36 NDRG1 KRTAP4-12 MYCBP ZBTB20 TYW5 RRAS PABPN1 ZNF260 KDM7A XIAP TRIM24 DHTKD1 AQP2 ZNF566 MROH9 ALX4 ADD1 RCBTB1 GAB1 MRGBP ANXA10 EID1 RAB23 MISP POU3F2 CTSE MAL2 HSF1 HEXB APBB3 KCNN2 TRAPPC13 FAM149A BPTF MMP17 TPSG1 GCNT2 CRMP1 PACS1 FUCA1 ZNF160 DNPH1 EIF2AK2 ZNF585A CD19 BRD7 ITGB6 TBX5 GOLGA1 NEK4 VPS35 SLC25A13 TNS4 CRAMP1 S100A11 P4HA3 NAA15 TMEM268 ETV7 LSM14A NFYC ZNF16 S100A6 DAB1 MTHFD1 TAOK2 NME6 PKNOX1 ZFP82 OR2H2 CPSF1 ZNF805 INO80D TMEM181 ZFAND2A ZNF454 ZNF32 ATOH1 DPYSL4 CCL19 PRKD2 RIN3 BHMT MT1B AP4B1 KRT76 TMEM59L ALDH4A1 NCKAP5 CHMP2A RAD9B TNNI3K CEACAM5 ENPP4 SPON2 ZNF143 ZNF711 PIK3CA SPAG9 AP2A1 KAT2A HMG20A OR10J1 TRARG1 ACE2 AMER2 LETMD1 LRRFIP1 UBR5 MYOD1 LZTS1 FKBP8 SLC17A9 GABRB3 SGCG WNT1 IGF2BP3 MYOZ3 TIGD6 TOB2 ZNF25 NLE1 MUSTN1 ZNF44 CASC3 SNAP91
